Source: Rummagene, which extracts columns of genes from supplementary tables. Genes are given as human symbols even where the study used another organism, and not in the table's order.

Genes (15): CD28, CD40LG, CSF2, EGF, EGFR, ERBB2, IFNA2, IFNL1, IL1B, IL2, IL9, IRF7, MYC, STAT1, TNF
Column: ALL-77-3015.nxml--Unnamed_0
Caption: identify putative molecular drivers of the gene expression patterns at each timepoint, focussing on Th**2**  Activation Z‐scores of the upstream drivers of the Th2/cell cycle and IFN‐associated modules at T0/T1/T3 in remission/SU and allergicTh2+ cell cycleT0Th1IFNGTh2IL4IL5IL9IL13Interferons type 1 and 3IFNA2IRF7STAT1IFNA groupIFNL1T cell associatedCD3 complexCD28TCR complexIL2CSF2CD40LGGrowth factors/cell cycleERBB2MYCEGFEGFRInflammatoryTNFIL1BNFkB complex

Genes (99): ACOT7, ADAMDEC1, ADAP2, ALDH1A1, APOC1, APOE, BCL2L14, BST1, C1QB, CCL1, CCL7, CCNB1, CD14, CD163, CD36, CDK1, CEBPA, CEBPD, CEP55, CFD, CLEC10A, CLEC7A, CPVL, CSF2, CST3, CSTA, CXCL13, CXCL5, DLGAP5, FAS, FCN1, FPR3, FUCA1, GASK1B, GBP1, GBP4, GBP5, GGTA1, GPNMB, GZMB, HDGFL3, HLA-DMB, HMMR, IDO1, IFI44L, IFIT3, IFNG, IL13, IL17F, IL1A, IL2, IL2RA, IL3, IL31, IL9, INHBA, LACC1, LAMP3, LHFPL2, LILRB2, LTA, LY86, MAFB, ME1, MMP7, MNDA, MS4A6A, MS4A7, MT1G, MT1H, NPL, PCLAF, PIR, PLBD1, PPBP, PYGL, RAB32, RIN2, RNASE1, RNASE6, RRM2, RSAD2, SIGLEC7, SLC38A6, SOCS1, SYK, TGFBI, TLR4, TMEM176B, TMEM51, TPX2, TREM2, TTK, TYMS, UBE2C, UBE2T, ULBP2, ZBED2, ZBTB32
Column: ALL-77-3015-s002.xlsx-Table_S1-gene_name
Caption: patterns of the top 50 upregulated/downregulated genes are illustrated in Figure S1 and Tables **[Link]**  Table S1‐S8  Click here for additional data file

Genes (99): ACOT7, ADAM28, ADAMDEC1, ADAP2, ADM, ALDH1A1, APOE, APOL6, BCL2L14, CCL1, CCL7, CD163, CD36, CEBPD, CFD, CFL2, CLEC10A, CLEC7A, CMPK2, CMTM8, CPVL, CST3, CTLA4, CXCL5, DHRS9, EBI3, FAS, FCGR2B, FPR3, FSD1, FUCA1, GAPT, GBP1, GBP4, GBP5, GGTA1, GPNMB, GZMB, GZMM, HDGFL3, HERC5, HLA-DMB, HMOX1, HS3ST1, IDO1, IFI44, IFI44L, IFIT1, IFIT2, IFIT3, IGF2BP2, IL18BP, IL2, IL2RA, INHBA, LACC1, LAMP3, LHFPL2, LMO2, LTA, LY86, MAFB, MARCKS, ME1, MMP7, MPEG1, MS4A6A, MT1H, NPL, OAS2, OASL, PARP9, POLE2, PPBP, PTX3, RMI2, RNASE6, RSAD2, RTP4, SAMD9L, SELENOP, SERPINB2, SOCS1, STAB1, TAF4B, TBXAS1, TGFBI, THBS1, TIFA, TLR4, TLR8, TMEM176B, TMEM51, TP53INP1, TRAFD1, TREM2, TSPAN13, TYMS, ZNRF1
Column: ALL-77-3015-s002.xlsx-Table_S2-gene_name
Caption: patterns of the top 50 upregulated/downregulated genes are illustrated in Figure S1 and Tables **[Link]**  Table S1‐S8  Click here for additional data file

Genes (97): ACOT7, ADAMDEC1, ADAP2, ALDH1A1, ATP8B4, BCL2L14, BYSL, CCL1, CCL19, CCL24, CCL7, CD163, CD36, CEBPD, CENPM, CFD, CFL2, CLEC10A, CPVL, CST3, CTLA4, CXCL5, DHRS9, FAM184A, FAS, FCGR2A, FCGR2B, FCN1, FGL2, FPR3, FSD1, FUCA1, FZD2, GAPT, GBP4, GBP5, GGTA1, GPNMB, GZMB, HAPLN3, HDGFL3, HLA-DMB, HMOX1, IFI44L, IFIT3, IFNG, IGFBP7, IKZF3, IL13RA1, IL17F, IL2, IL2RA, INHBA, LACC1, LAMP3, LAPTM4B, LHFPL2, LILRB2, LMO2, LTA, LY86, MAFB, ME1, MMP7, MND1, MS4A6A, NPL, OASL, PCLAF, PLBD1, POLE2, PPBP, PTX3, RAB32, RIN2, RNASE1, RNASE6, RRM2, RSAD2, RTP4, SELENOP, SERPING1, SOCS1, SYK, TAF4B, THBS1, TIFA, TLR4, TMEM176B, TMEM51, TNFRSF4, TREM2, TYMS, UBE2C, ULBP2, ZBED2, ZNRF1
Column: ALL-77-3015-s002.xlsx-Table_S3-gene_name
Caption: patterns of the top 50 upregulated/downregulated genes are illustrated in Figure S1 and Tables **[Link]**  Table S1‐S8  Click here for additional data file

Genes (98): ACOT7, ADAMDEC1, ADAP2, ALDH1A1, BCL2L14, C1QB, C1QC, C3AR1, CCL1, CCL17, CCL20, CCL7, CCNB1, CD14, CD163, CD36, CDK1, CEBPD, CEP55, CLEC10A, CPVL, CSF2, CST3, CXCL10, CXCL13, CXCL5, DHRS9, DLGAP5, DTL, EBI3, FCGR2B, FCGR3A, FCN1, FPR3, FUCA1, FZD2, GAPT, GBP4, GBP5, GGTA1, GPNMB, GZMB, HDGFL3, HLA-DMB, HS3ST1, IFNG, IL13, IL17F, IL2, IL2RA, IL3, IL31, IL5, IL9, INHBA, KIF20A, KIF23, LACC1, LILRB2, LTA, LY86, MAFB, MARCHF1, ME1, MMP7, MPEG1, MS4A6A, MS4A7, NPL, OCSTAMP, PCLAF, RAB32, RGL1, RNASE1, RNASE6, RRM2, SELENOP, SERPING1, SIGLEC1, SOCS1, SPC25, TGFBI, THBS1, TLR8, TMEM176B, TMEM51, TNFRSF4, TNFRSF9, TOP2A, TPX2, TREM2, TTK, TYMS, UBE2C, UBE2T, ULBP2, ZBED2, ZBTB32
Column: ALL-77-3015-s002.xlsx-Table_S4-gene_name
Caption: patterns of the top 50 upregulated/downregulated genes are illustrated in Figure S1 and Tables **[Link]**  Table S1‐S8  Click here for additional data file

Genes (98): ACOT7, ADAM28, ADAMDEC1, ADAP2, ALDH1A1, BCL2L14, C1QB, CCL1, CCL7, CCNB1, CD14, CD163, CD36, CDK1, CEBPD, CEP55, CFD, CLEC10A, CMPK2, CPVL, CSF2, CST3, CTLA4, CXCL5, DHRS9, EBI3, ETV7, FAS, FCGR2B, FCN1, FPR3, FUCA1, FZD2, GAPT, GBP4, GBP5, GGTA1, GPNMB, GZMB, GZMM, HDGFL3, HHEX, HLA-DMB, HMOX1, HS3ST1, IFI44L, IFIT2, IFIT3, IFNG, IL13, IL17F, IL2, IL2RA, IL3, IL31, INHBA, LACC1, LAMP3, LILRB2, LMO2, LRRC32, LTA, LY86, MAFB, MARCHF1, ME1, MMP7, MPEG1, MS4A6A, MS4A7, MT1G, MT1H, NPL, OASL, OCSTAMP, PCLAF, PPBP, RAB32, RGL1, RNASE1, RNASE6, RRM2, RSAD2, RTP4, SELENOP, SERPING1, SIGLEC1, SOCS1, TGFBI, THBS1, TLR4, TMEM176B, TREM2, TYMS, UBE2C, ULBP2, ZBED2, ZNRF1
Column: ALL-77-3015-s002.xlsx-Table_S5-gene_name
Caption: patterns of the top 50 upregulated/downregulated genes are illustrated in Figure S1 and Tables **[Link]**  Table S1‐S8  Click here for additional data file

Genes (98): ACOT7, ADAMDEC1, ADAP2, AK4, ALDH1A1, ALDH2, BCL2L14, BUB1B, C1QB, CCL1, CCL17, CCL20, CCL7, CCNB1, CD14, CD163, CD36, CDC6, CDK1, CEBPD, CEP55, CFD, CLEC10A, CPVL, CSF2, CST3, CXCL5, DHRS9, DLGAP5, DTL, FCGR3A, FCN1, FPR3, FUCA1, FZD2, GAPT, GBP4, GGTA1, GPNMB, GZMB, HDGFL3, HMMR, HMOX1, HS3ST1, IFIT2, IFIT3, IFNG, IGF2BP2, IL13, IL17F, IL2, IL2RA, IL3, IL31, IL9, INHBA, LACC1, LAMP3, LHFPL2, LMO2, LTA, LY86, MAFB, MARCHF1, ME1, MMP7, MPEG1, MS4A6A, MS4A7, NPL, PCLAF, POLE2, RAB32, RGL1, RMI2, RNASE1, RNASE6, RRM2, RSAD2, SELENOP, SERPING1, SIGLEC1, SPC25, TGFBI, THBS1, TK1, TLR4, TMEM176A, TMEM176B, TNFRSF9, TOP2A, TPX2, TREM2, TTK, TYMS, UBE2C, UBE2T, ZBED2
Column: ALL-77-3015-s002.xlsx-Table_S6-gene_name
Caption: patterns of the top 50 upregulated/downregulated genes are illustrated in Figure S1 and Tables **[Link]**  Table S1‐S8  Click here for additional data file

Genes (8): CCNB1, CCNB2, CDK1, CEP55, IL13, IL4, IL5, ZBED2
Column: ALL-77-3015-s002.xlsx-Table_S8-Remission_SU_Sustained_unresponsiveness
Caption: patterns of the top 50 upregulated/downregulated genes are illustrated in Figure S1 and Tables **[Link]**  Table S1‐S8  Click here for additional data file

Paper: PMC9790273
